Source: Rummagene, which extracts columns of genes from supplementary tables. Genes are given as human symbols even where the study used another organism, and not in the table's order.

Genes (278): SACM1L, LRMDA, CGGBP1, RSRC1, PITX1, ADCY5, PACRG, UBE2E2, TMEM45A, GFRA1, SUCLG2, PPIL6, ADAM32, DTWD2, GCSAM, RPS6KA6, NECTIN2, KPNA3, ZRANB3, KIFAP3, CCDC102B, LSAMP, ERCC1, IMPACT, NFS1, GRM2, CHM, RNF115, PERP, UBE2R2, LUZP2, WIF1, ROMO1, HUWE1, GRM7, ZMYND11, SYT16, BCKDHB, GALNTL6, CA10, EXOSC9, EHD4, SH3D19, GLS, TBC1D2, FBXL3, COX7A2L, PLCG2, TACR1, LIN7A, CDKAL1, MASP1, ARHGEF9, RGS6, GRIP2, MAP1S, CYP26A1, SMPD4, KIAA0586, RBM39, SYTL2, CFAP70, TEDDM1, GLRB, SYT14, SCN1A, PRTFDC1, SI, WASF1, TMEM131, MYO1D, COL9A2, NR2C2, CROT, KCNIP4, TRPC4, EPHA6, ANKS1B, OSBPL8, FSTL5, IMMP2L, CCDC138, BBS9, CCDC178, DNM3, GALNT13, ITPR1, REPS1, KCNAB1, NELL1, MROH9, CERS3, SLF1, GPR176, FBXO33, MYLK, GOLM1, ZEB1, PPP4R2, ACSS1, SGCZ, PCDH9, CDH5, PARS2, CATSPER3, SLC39A10, UNC13C, DOCK3, CACNA2D3, GPR160, PCNX1, SLC41A3, MRPS14, CPE, TSGA10, ANO10, PKIG, RUNDC3B, TOMM34, ABLIM3, CAMK4, LRRD1, MXD1, CD99L2, SUCO, BICC1, NAF1, MANBA, NDST1, CDC42EP3, RORB, ADAM2, RBMS2, TNIK, STMP1, ADAMTS6, CCSER1, FBN3, ZNF614, FNDC3A, ERC1, KLHL1, RAB3C, METTL15, DZIP3, CDH13, CPNE4, RFC4, BTBD9, NQO1, KIAA1191, WDR17, NOP58, THRB, MAP4K5, ACSL3, FAN1, PICALM, PELI2, SDHAF3, DDX10, CEP152, GNA14, MNDA, RAB6B, ASXL3, OPHN1, EIF3E, SBF2, MEMO1, FANCC, FSIP1, DEAF1, F13A1, ASIC5, RBMS3, HPSE2, TMPRSS15, CABYR, PLCZ1, ERC2, SREBF2, MYO5C, OS9, HECW2, FANCL, STK3, JAM3, DGCR2, PIGU, STXBP5L, RNF11, AKT3, PHF21A, RCBTB2, GALK2, PROS1, SLC10A7, NSMCE2, PLPPR1, MMS22L, SPATA16, GPR174, PGR, VEPH1, B3GALNT1, SLC44A5, CFAP299, NAP1L2, RTP4, FYN, SEC13, RIPK2, ANGPT1, EXOC6B, METTL4, YTHDC1, PARD3B, MRPL1, SLC12A8, ST6GALNAC3, KYNU, DOC2B, RAD54B, SV2C, CDH2, KCNH5, PSMC4, PRKACB, GULP1, AR, NEK11, TRPM3, GLCCI1, SCCPDH, GKAP1, ZNF445, SORCS3, MCEE, GRIA4, NUBPL, TRDN, TPGS2, SNCA, FSHR, PIP4K2A, PAPPA, BANK1, CD36, PGM5, CCDC171, CACNA1D, IGFBP7, LHFPL4, MED13L, SEC23A, TEK, EDA, GDA, DDR2, APMAP, SCLT1, SCT, MAGEB3, PIK3AP1, DDC, GABRA1, TOGARAM1, INSL6, MSRA, CD86, GUCY1A2, OTP, ARHGAP20, RNF20, CEP128, LMNTD1, CASTOR2
Column: 12864_2026_13211_MOESM2_ESM.xlsx-S2B_shared_278_genes-Gene_Name

Paper: PMC13679001
